Paper: PMC10762478
Gene lists read by software from the paper's tables and supplementary files (Rummagene). Names were converted to human gene symbols, whatever the organism studied; row order is not kept.

Column: main.nxml--Gene_symbol
Caption: gene β-actin (Livak and Schmittgen, 2001). Primer sequences for tested genes are listed in **Table 2**  List of primer sequences used for real-time PCRBeta-actin2MUC2OCLNCLDN1JAM2ZO2SLC6A19SLC7A7SLC7A9SLC43A2IL1βTNFαIFNγIL10TGFβ1MAT1AAHCYL1MTRCBSCTHGCLCGSS
Genes (17): MTR SLC7A9 MUC2 SLC6A19 CTH SLC7A7 OCLN MAT1A CBS SLC43A2 TJP2 GCLC AHCYL1 JAM2 IL10 CLDN1 GSS
